Paper: PMC10002674
Gene lists read by software from the paper's tables and supplementary files (Rummagene). Names were converted to human gene symbols, whatever the organism studied; row order is not kept.

Column: media-2.xlsx-Tmp_export_tabular-Table_S2_Differentially_up-_and_down-_regulated_top_100_genes_in_AML_cells_upon_IFNγ_treatment_determined_by_single_cell_RNA_sequencing
Caption: significant transcriptional changes in more than 1000 genes (Fig. 2E, Supplementary Fig. S2A, and **Supplementary Table S2**)
Genes (186): A1BG ADGRE2 AFF3 ALPK1 AMPD3 APOL1 APOL2 APOL3 APOL6 ATP2A3 ATP2B4 ATP8A1 ATP9A BST2 CA5B CALHM6 CASP1 CASP10 CCNG2 CD34 CD38 CD52 CD93 CEBPB CEP41 CIBAR1 CMPK2 CRIP1 CXCR4 DDIT4 DDX60 DHRS3 DOK2 DPYSL2 DTX3L DYNLT5 EGR1 ELOVL6 EMP1 EPSTI1 ERMP1 ETV7 FAM43A FAS FBXO6 FOS FSCN1 GAB3 GADD45B GBP1 GBP2 GBP3 GBP4 GBP5 GCH1 GIMAP7 GIMAP8 GNG2 H4C3 HLA-E HPGD IER5L IFI30 IFI35 IFI44 IFI44L IFI6 IFIT3 IFITM1 IGSF10 IL16 IL7R IRF1 IRF7 IRF8 IRF9 ISG20 ITGA5 IVNS1ABP LACTB LAP3 LDLRAD4 LRRC28 MAMDC2 MEIS1 MIDN MLKL MN1 MS4A7 MSRB1 MT-ND3 MTHFD2 MX1 MYB MYCN NAMPT NEXN NLRC5 NRG4 NRIP1 OAS1 OAS2 OAS3 OLIG1 P2RX7 PALLD PARP14 PARP9 PASK PECAM1 PIM1 PLAAT4 PLEC POU2F2 PRAM1 PROM1 PRPS2 PSMB8 PSMB9 PSME2 PSTPIP2 PTPRE RALB RASAL2 RELL1 RGS1 RGS10 RGS18 RNF213 RPL34 RPL35A RPL36 RPL37 RPL37A RPL38 RPL39 RPL41 RPS21 RPS27 RPS28 RPS29 RSAD2 RTP4 RXRA SAMD9L SAMHD1 SBNO2 SERINC5 SERPING1 SLC40A1 SOD2 SORL1 SOX4 SRGAP3 SSBP3 SSPN ST8SIA4 ST8SIA6 STAT1 STAT2 STN1 TAP1 TAP2 TCAF2 TMEM120B TMEM140 TMEM256 TMEM51 TNFSF10 TNFSF13B TOMM7 TP53I11 TRAFD1 TRIM22 TRIM69 TSC22D3 TTC29 TYMP UBE2L6 VAMP5 WARS1 XAF1 ZFP36L1 ZFP36L2 ZNF267 ZNF738

Column: media-2.xlsx-Tmp_export_tabular-Unnamed_1
Caption: significant transcriptional changes in more than 1000 genes (Fig. 2E, Supplementary Fig. S2A, and **Supplementary Table S2**)
Genes (184): A1BG ADGRE2 AFF3 ALPK1 AMPD3 APOL1 APOL2 APOL3 APOL6 ATP2A3 ATP2B4 ATP8A1 ATP9A BST2 CA5B CALHM6 CASP1 CASP10 CCNG2 CD34 CD38 CD52 CD93 CEBPB CEP41 CIBAR1 CMPK2 CRIP1 CXCR4 DDIT4 DDX60 DHRS3 DOK2 DPYSL2 DTX3L DYNLT5 EGR1 ELOVL6 EMP1 EPSTI1 ERMP1 ETV7 FAM43A FAS FBXO6 FOS FSCN1 GAB3 GADD45B GBP1 GBP2 GBP3 GBP4 GBP5 GCH1 GIMAP7 GIMAP8 GNG2 H4C3 HLA-E HPGD IER5L IFI30 IFI35 IFI44 IFI44L IFI6 IFIT3 IFITM1 IGSF10 IL16 IL7R IRF1 IRF7 IRF8 IRF9 ISG20 ITGA5 IVNS1ABP LACTB LAP3 LDLRAD4 LRRC28 MAMDC2 MEIS1 MIDN MLKL MN1 MS4A7 MSRB1 MTHFD2 MX1 MYB MYCN NAMPT NEXN NLRC5 NRG4 NRIP1 OAS1 OAS2 OAS3 OLIG1 P2RX7 PALLD PARP14 PARP9 PASK PECAM1 PIM1 PLAAT4 PLEC POU2F2 PRAM1 PROM1 PRPS2 PSMB8 PSMB9 PSME2 PSTPIP2 PTPRE RALB RASAL2 RELL1 RGS1 RGS10 RGS18 RNF213 RPL34 RPL35A RPL36 RPL37 RPL37A RPL38 RPL39 RPL41 RPS21 RPS27 RPS28 RPS29 RSAD2 RTP4 RXRA SAMD9L SAMHD1 SBNO2 SERINC5 SERPING1 SLC40A1 SORL1 SOX4 SRGAP3 SSBP3 SSPN ST8SIA4 ST8SIA6 STAT1 STAT2 STN1 TAP1 TAP2 TCAF2 TMEM120B TMEM140 TMEM256 TMEM51 TNFSF10 TNFSF13B TOMM7 TP53I11 TRAFD1 TRIM22 TRIM69 TSC22D3 TTC29 TYMP UBE2L6 VAMP5 WARS1 XAF1 ZFP36L1 ZFP36L2 ZNF267 ZNF738

Column: media-1.docx-1-Marker
Caption: Interestingly, CD34posCD38neg AML blasts acquire CD38 expression (p = 0.008) when cultured ex vivo (**Supplementary Fig. S1A**)
Genes (7): CD33 CD34 CD38 CD4 CD69 CD8A PTPRC
